Gene lists read by software from the paper's tables and supplementary files (Rummagene). Names were converted to human gene symbols, whatever the organism studied; row order is not kept.

Genes (6): LIPT1 DLAT ATP7B LIAS FDX1 PDHB
Column: mmc4.docx-0-Primer

Paper: PMC13780975
